Paper: PMC3955956
Gene lists read by software from the paper's tables and supplementary files (Rummagene). Names were converted to human gene symbols, whatever the organism studied; row order is not kept.

Column: v1.xml-Table_1-a_Gene_expression_change_after_retinoic_acid_treatment_for_48_h
Genes (21): ASCL1 ATOH8 BHLHE40 CDH6 CHL1 DCX DHRS3 FLRT1 ICAM1 KCNE4 KCNJ5 NCOA3 NRIP1 OLIG1 OLIG2 RARB RBP1 RLBP1 SOX6 SOX9 ZNF436
